Paper: PMC9825930
Gene lists read by software from the paper's tables and supplementary files (Rummagene). Names were converted to human gene symbols, whatever the organism studied; row order is not kept.

Column: ANA-92-793-s001.doc-4-Deletion_group
Caption: disease milestones, full neurologic and functional assessment using a modified Vignos scale (Supplementary Table **1**)  SUPPLEMENTARY TABLE 1. Summary of Clinical Data from the 57 Patients of the Series SUPPLEMENTARY TABLE 2. Modifying Factors Genotype, Presence of Concurrent Mutations, and Long Noncoding RNA Preservation Profile in the 23 Index Cases Analyzed by Next Generation Sequencing and 10 Secondary Cases Analyzed by Sanger SUPPLEMENTARY TABLE 3. Cardiac Assessment SUPPLEMENTARY TABLE 4. Cognitive Assessment SUPPLEMENTARY TABLE 5. Genomic Characterization of the 10 Deletion Breakpoints SUPPLEMENTARY TABLE 6. In Silico Prediction of Pseudoexon Activation SUPPLEMENTARY TABLE 7. Analysis of the Exonic Splicing Enhancer/Silencer Ratio at the Breakpoint Flanking Regions  Click here for additional data file
Genes (6): ACKR2 CENPX DIO2 DIO3 MAB21L3 UBA7
